Paper: PMC8900303
Gene lists read by software from the paper's tables and supplementary files (Rummagene). Names were converted to human gene symbols, whatever the organism studied; row order is not kept.

Column: 13072_2022_Article_441.nxml--Related_gene_symbol
Caption: diabetic subjects (highest SD, in years) were first derived separately for the T1D and T**2**  CpG sites with the highest inter-personal methylation variability in the combined T1D + T2D cohortNHLRC1SCGNPAWRPIPOXFZD9
Genes (5): FZD9, NHLRC1, PAWR, PIPOX, SCGN
